Paper: PMC11168494
Gene lists read by software from the paper's tables and supplementary files (Rummagene). Names were converted to human gene symbols, whatever the organism studied; row order is not kept.

Column: fnut-11-1356038.nxml-Table_2-CYTOKINES
Genes (45): BDNF, CCL1, CCL13, CCL17, CCL2, CCL20, CCL5, CCL7, CCL8, CSF1, CSF3, CXCL10, CXCL13, CXCL5, CXCL9, EGF, FGF4, FGF6, FGF7, FGF9, GDNF, HGF, IGF1, IGFBP1, IGFBP3, IGFBP4, IL10, IL13, IL15, IL2, IL3, IL4, IL5, IL6, IL7, KITLG, LIF, MIF, NTF3, NTF4, PIGF, TIMP1, TNF, TNFSF14, VEGFA
